Gene lists read by software from the paper's tables and supplementary files (Rummagene). Names were converted to human gene symbols, whatever the organism studied; row order is not kept.

Genes (6): AKT1, IL6, ITGB1, MUC4, EGF, MUC1
Column: oncotarget-05-8317-s001.pdf-0-Unnamed_1
Caption: resistant cells as evidenced by immunohistological staining of phosphorylated AKT in excised tumor xenografts (**Supplementary Fig. 1**)

Paper: PMC4226685
